Gene lists read by software from the paper's tables and supplementary files (Rummagene). Names were converted to human gene symbols, whatever the organism studied; row order is not kept.

Genes (8): ATP5PF, F10, F9, F2, F5, F7, F3, F8
Column: 41437_2025_752_MOESM6_ESM.csv--Female_id; 41437_2025_752_MOESM12_ESM.csv--Female_id

Paper: PMC11977266
